Paper: PMC8204186
Source: Rummagene, which extracts columns of genes from supplementary tables. Genes are given as human symbols even where the study used another organism, and not in the table's order.

Column: fmolb-08-679548.nxml--Gene_symbol
Caption: to be differentially expressed, in which 11 were upregulated and 47 downregulated (Figure 5; **Table 1**)  Top ten genes upregulated and downregulated showing altered expression in hPLF-hTERT compared to the primary cell culture of hPLF. Gene fold regulation and p-value are reported for each geneFOSL1CXCL1S100A7DEFB4APDZK1IP1CXCL2SOX15SLC27A4HS3ST2CXCL6XAGE2BPNPLA7LOC100505701BTBD16ZNF862CECR5-AS1IGDCC3C17orf108SSPNGABRP
Genes (18): PDZK1IP1, HS3ST2, GABRP, S100A7, IGDCC3, SOX15, SLC27A4, DEFB4A, CXCL1, CXCL2, FOSL1, XAGE2, PNPLA7, LYRM9, ZNF862, CXCL6, BTBD16, SSPN

Column: DataSheet1.docx-0-Gene_symbol
Caption: Click here for additional data file
Genes (42): PSG8, IQCN, SLC27A4, XAGE2, TRAPPC6A, SEMA3B, IGDCC3, DNAI7, SELENOP, S100A4, JAK3, CLDND2, CXCL2, HS3ST2, SOX15, CRYL1, CCR7, ZNF862, EFEMP2, SSPN, LYRM9, DAPL1, DOK1, PDZK1IP1, PSG2, SYNPO2, CXCL6, SERPINF1, PPM1N, RNASE4, S100A7, CXCL1, FOSL1, PNPLA7, BTBD16, GABRP, DEFB4A, UGT2B10, PSG3, BCAS1, ZC3H6, TNF
